Paper: PMC3169242
Source: Rummagene, which extracts columns of genes from supplementary tables. Genes are given as human symbols even where the study used another organism, and not in the table's order.

Column: v1.xml-Table_1-Unnamed_0
Genes (5): BRAF ERBB4 NRAS PIK3CA PTEN

Column: v1.xml-Table_2-Gene
Genes (19): DDR1 EPHA10 EPHA6 EPHB1 EPHB2 EPHB6 ERBB4 FER FLT1 MATK MET NTRK1 PDGFRA PTK2 PTK2B PTK6 PTK7 ROR2 TIE1
